Paper: PMC6319590
Source: Rummagene, which extracts columns of genes from supplementary tables. Genes are given as human symbols even where the study used another organism, and not in the table's order.

Column: rmemi-30-1.nxml--Gene
Caption: through beta cell dysfunction or through impaired beta cell development (e.g., KCNJ11, ABCC8). Table **7**  Major protein-coding genes and intron/intergenic variants associated with type 2 diabetesTCF7L2JAZF1CDKN2A/2BADRA2APPARGSLC30A8PRKCQARG2
Genes (7): SLC30A8 PPARG PRKCQ TCF7L2 ARG2 JAZF1 ADRA2A
